Paper: PMC8261504 (part 63 of 183)
Source: Rummagene, which extracts columns of genes from supplementary tables. Genes are given as human symbols even where the study used another organism, and not in the table's order.

Column: ADVS-8-2101458-s013.xlsx-S_Table_8_3_GSE21032-Unnamed_164
Caption: Supporting Table 8.3  Click here for additional data file
Genes (535): ABCD3, ABHD14A, ACADVL, ACBD3, ACOT4, ADA2, ADAM19, ADARB1, ADGB, ADGRB2, AGL, AKR1B10, AKT1, ALOX5, ANKRD35, ANXA1, AP2M1, APLF, APOBEC3B, APOD, APOL6, ARC, ARFIP2, ARHGAP5, ARHGEF10, ARID5B, ARMC9, ARSB, ARSH, ARVCF, ASAH2B, ASCC3, ASXL2, ATF3, ATP10D, ATP1B1, ATP8A1, ATXN3, AURKAIP1, B4GALT1, BAIAP3, BAMBI, BARD1, BCL11A, BIRC3, BLNK, BNC1, BNIP3L, C12orf75, C1orf115, C9orf85, CACNG2, CALM3, CALR, CAPG, CAPZA2, CAV1, CCDC74B, CCL21, CCN1, CCNB1, CCNC, CCNG2, CCT7, CD36, CD3G, CD58, CD63, CD68, CDC25C, CDC45, CDK2AP2, CDS2, CEBPB, CEMIP, CENPF, CENPN, CENPT, CENPU, CENPV, CEP15, CEP85, CFL1, CFLAR, CGN, CHCHD5, CHEK1, CHIA, CHRM5, CHST7, CKAP2, CKB, CLDN1, CLDN2, CLEC1B, CLEC4D, CNFN, CNOT7, COL5A1, COL5A2, CORO1B, COX7A1, CPA6, CPB2, CPSF6, CREM, CRIP1, CRIP2, CSTA, CTAG2, CTDSP1, CTNNBL1, CUL9, CXCL1, CXCL2, CXCL8, CYB561, CYBA, CYP19A1, DAPK1, DAPK2, DCBLD2, DDIT3, DDX1, DENND3, DEPTOR, DHX8, DIRAS2, DNA2, DNAH11, DPPA2, DTYMK, DUSP5, DUSP6, DYNLL2, DYRK3, E2F6, EDC4, EHD3, EI24, EIF2AK4, EIF4A3, EML2, EPRS1, ERAP1, ERP29, ETS2, EXPH5, EYA4, F2R, F7, FABP1, FADS3, FAM124A, FAS, FBN1, FERMT2, FGF20, FGFR1, FIBP, FOXO1, FPR1, FTSJ3, GADD45B, GASK1B, GATA1, GATA2, GDF15, GDPD3, GH1, GINS1, GLCE, GLO1, GLOD4, GLUL, GMPPA, GNAZ, GNB2, GPC2, GPC3, GRB10, GRB14, GREB1, GRWD1, GSE1, GSK3B, GSTT1, GUCY1A1, GYG2, H2AC18, H2AX, H2BC13, H2BC5, H4C2, H4C3, HADH, HAUS1, HDAC2, HDGF, HGFAC, HK1, HMBS, HMGCS2, HNRNPD, HOXB9, HS3ST3B1, HSP90AB1, HSPA1L, HSPA8, HSPB6, HSPE1, HYAL1, ID3, IFNA1, IGFBP5, IGLL1, IL6R, IL7R, IMPACT, INSIG2, ITGA5, ITPR1, ITPR3, JUND, KCNK6, KCNMB1, KCNN4, KCTD14, KIAA1217, KIF18A, KIF22, KIN, KISS1, KLF3, KLK10, KNL1, KPNB1, KREMEN1, KRT17, KRT20, KRT7, KTN1, LAIR1, LARP6, LBH, LBR, LDAH, LDB1, LIMCH1, LRIG2, LTBP4, MAGEA3, MAN2C1, MAP2, MAPK7, MAST3, MC3R, MCMDC2, MCUB, MED27, MED7, METTL13, METTL21A, MFN2, MGP, MICAL2, MID2, MKKS, MME, MMP28, MPP3, MRPL12, MRPL42, MRPS17, MRPS18B, MRPS22, MRPS6, MT1HL1, MTCL1, MUTYH, MYB, MYO1C, NAV2, NBAS, NBPF1, NCOA3, NDC80, NDUFA8, NDUFB3, NDUFB9, NDUFS2, NEBL, NELL1, NFKBIE, NGFR, NGLY1, NHP2, NLRP14, NME6, NME7, NQO1, NRAS, NRP1, NUCKS1, NUP153, NUP214, NUP37, NUP93, NUP98, OAS2, OCIAD2, OGFOD2, OR2A4, OR2L13, OR5A1, PALLD, PBX3, PCBP2, PCBP4, PCDH9, PDE2A, PDGFRA, PDK1, PDZK1IP1, PDZRN3, PEAR1, PER2, PEX13, PFN2, PGAP4, PHACTR1, PHF19, PHTF2, PIAS4, PIGC, PIK3R1, PIP4K2A, PLAGL1, PLEKHG5, PLK1, PLK4, PLXND1, PNP, PNRC1, POLR2H, PPARD, PPIG, PPP1R1C, PPP1R3D, PPP2R2A, PRCP, PRKCQ, PRMT2, PROSER2, PRSS3, PRXL2B, PSMC3, PSMC5, PSME4, PTPRC, PTPRK, PVALB, QPCT, QPRT, RAB11A, RAB11FIP1, RAB17, RAB27B, RAB32, RAB36, RAB4A, RABGAP1, RABL2B, RACGAP1, RAD18, RAF1, RALGAPA1, RAP1GAP2, RARRES1, RASGRF2, RBBP4, RBM17, RBM43, RECK, RECQL4, REXO1, RGS2, RHBDL3, RHOB, RHOBTB1, RHOG, RIN2, RNF180, RNF207, RNF213, RPL31, RPL8, RPS21, RPS6KA2, RPS6KA5, RTN3, RTP3, S100A2, S100A6, S1PR3, SAMD3, SAMD7, SASH1, SAT1, SEC14L1, SEMA4F, SERBP1, SERP1, SERPINE2, SERTAD4, SET, SFSWAP, SFTPA2, SFXN1, SGCB, SGCE, SGK1, SGO1, SH3RF3, SHBG, SIAE, SKIC3, SLAMF9, SLC22A1, SLC22A15, SLC22A23, SLC2A3, SLC3A2, SLC44A4, SLC52A2, SLC6A7, SLC7A7, SLC9A3, SLITRK2, SNAPC1, SNRNP27, SNX17, SOD1, SPARC, SPP1, SPTBN4, SPTLC2, SQOR, SRM, SRSF11, SSR4, ST14, STK24, STRN3, STX5, SULT1A1, SULT2B1, SUMO3, SUSD4, SYN1, SYNCRIP, SYNGR2, SYTL4, TAF10, TBC1D22A, TBL1XR1, TCF3, TENT5A, TEX19, TFG, TGFB1, THEMIS2, TIE1, TLE1, TMCC2, TMEM154, TMEM242, TMLHE, TMTC4, TNFRSF11A, TNFRSF13B, TNFSF15, TNFSF9, TNP2, TNS3, TOMM70, TOP2A, TOX3, TPST2, TRAK1, TRAP1, TRAPPC5, TRIM33, TRIO, TSC22D4, TSHZ1, TSPAN15, TTC3, TTN, TUBB, TUBB2A, TUBB2B, TYMS, TYRO3, TYROBP, UBA1, UBE2C, UBE2D3, UBQLN1, UGT2B4, UPK1A, USP33, USP36, USP7, VARS1, VBP1, VRK1, WIPI2, WNT7B, XBP1, XPC, XPO1, YTHDF2, ZBTB41, ZC3H3, ZFP36, ZHX3, ZMYND11, ZNF181, ZNF20, ZNF34, ZNF461, ZNF552, ZNF711, ZNF766

Column: ADVS-8-2101458-s013.xlsx-S_Table_8_3_GSE21032-Unnamed_165
Caption: Supporting Table 8.3  Click here for additional data file
Genes (542): AAMDC, AAMP, ABCB9, ABCC4, ABCG1, ABLIM2, ABRACL, ACAD8, ACOX1, ADA, ADAM28, ADAMDEC1, ADCY7, ADD2, ADH4, ADORA3, AFF1, AFG2A, AGAP1, AHCTF1, AHNAK2, ALDH2, ALDOB, AMACR, ANKIB1, ANXA11, AP1M2, AP3S1, APOC1, ARHGAP19, ARHGAP32, ARHGEF6, ARID5B, ARL6IP1, ART4, ASXL1, ATP1A1, ATP1B1, AURKA, B3GALT4, B4GALT2, BAK1, BCAR3, BCL2, BCL2L11, BEX3, BIVM, BLNK, BRAF, BTG1, BTG3, BUB3, C1S, C1orf21, C2CD5, C4BPA, C8A, CABCOCO1, CALCR, CAMKK1, CAPN13, CAPNS1, CBL, CCDC22, CCL25, CCN4, CCR1, CD19, CD27, CD2AP, CD38, CD47, CD58, CD68, CDC14A, CDCP1, CDK17, CDKN1A, CDS1, CENPN, CER1, CERS4, CES3, CFAP97, CFHR2, CHAF1A, CHAT, CHML, CHST11, CIRBP, CKAP2L, CLDN3, CLDN4, CLEC2B, CLOCK, COA1, COL15A1, COLEC12, CRABP1, CRABP2, CRB1, CREB3L2, CREM, CRIP1, CSHL1, CTBP2, CTTN, CXCL2, CXCL8, CYB5R1, CYBA, CYP2J2, DAPK1, DDX23, DGCR2, DHX38, DLC1, DLGAP1, DLGAP5, DLX2, DOK5, DONSON, DTYMK, DUSP22, DUSP3, E2F5, ECT2, EDIL3, EEF1D, EEF1E1, EFHD2, EGR3, EHD4, EIF2AK2, EIF4E2, EIF4EBP1, EIF5, ELF3, ELL2, EME1, EMP1, ENG, ENOPH1, ENPP2, ERC1, EXOC7, EXOSC8, EZH2, FADS1, FAT1, FBL, FCGR2B, FGF6, FHOD3, FIGNL1, FIMP1, FKBP5, FNDC3B, FOXC1, FXN, G3BP1, GABPA, GADD45G, GAMT, GATA2, GCAT, GCDH, GCGR, GH2, GIMAP6, GINS2, GINS3, GLI1, GNPAT, GNRHR, GPR19, GRAMD2B, GRHL3, GSAP, GTPBP4, GUCY1A1, H2AC16, H2BC15, H2BC21, H4C3, HAPLN1, HAUS8, HBD, HEXA, HEY1, HGF, HHEX, HIC2, HK2, HLA-DPB1, HMGN4, HMOX1, HNRNPC, HNRNPR, HOXB2, HOXB8, HOXC6, HSPA14, HSPD1, HUWE1, HYOU1, ICOS, IDH3A, IDH3G, IDS, IFNA10, IGF1R, IL1B, IL1R1, IL25, IL4R, IL6, INAVA, INSIG2, IPCEF1, IRX3, ISCU, ISG20, ITGB5, ITSN2, JMY, JPH4, KBTBD2, KCNN1, KDELR2, KIF2C, KIF3C, KISS1, KLF6, KLHDC4, KNTC1, KRR1, KRT17, LACC1, LAMB1, LDLR, LGALS3BP, LIG3, LILRB2, LIPT1, LPCAT4, LPL, LRP6, LRPAP1, LRRC8C, LTA4H, LYSMD2, MACC1, MACROH2A2, MAFF, MAGEB4, MAOA, MAP3K7, MAPK8, MARCKS, MC4R, MCAM, MCF2L, MCM2, MECOM, MED7, MEGF9, MEOX2, MFN2, MGST1, MIMS2, MIS12, MIS18A, MKI67, MMP3, MPHOSPH9, MRC2, MREG, MRPS12, MST1, MT2A, MTMR14, MTMR2, MTURN, MVD, MXD4, MYBL1, MYCN, MYF5, MYL2, MYL6, MYO5C, NANOS1, NBEA, NCF1, NCKIPSD, NDRG1, NDUFB7, NDUFS5, NEMF, NFKB1, NFKBID, NIBAN1, NID1, NIPAL3, NKAIN1, NKX2-1, NKX2-4, NOAZFP, NPTX2, NR1H4, NRG1, NRN1, NSMAF, NT5C, NTN4, NUDT3, NUF2, NUP107, NUP35, NUP58, NUP62, NUPR1, NUSAP1, NYNRIN, OAS3, OLFML3, OLIG2, OR14A16, OR5D13, OR6X1, OSBPL8, P4HA1, PARP1, PAX1, PBXIP1, PCDHB15, PCLAF, PDCD4, PDGFRB, PDLIM1, PDXK, PDZRN3, PFAS, PFKM, PGBD4, PHF19, PHF2, PHF7, PKNOX1, PLAU, PLEK2, PLEKHA5, PLK1, PLLP, PLOD2, PMAIP1, PMEPA1, POLR2H, PON3, POPDC1, PPARG, PPP1R2, PPP3R1, PRC1, PRKACB, PRKCD, PRPF38A, PRPF4, PRPF40A, PRRC2C, PRRG4, PRRX2, PRSS23, PSAP, PSAT1, PSMD3, PTBP2, PTDSS2, PTPN2, PTPRC, PTPRE, PTTG1, PYGB, QKI, RAD51C, RAMP2, RAPGEF1, RBIS, RBM38, RCBTB2, RCC2, REEP6, RELA, RET, RHAG, RIDA, RIPK2, RIPK3, RIPPLY3, RMI2, RNASE1, RNF213, RNF24, RPL32, RPL7, RPL8, RPL9, RPS27L, RPS6KA3, RRM1, RRP12, RRS1, RSRC2, RUNX2, SCIMP, SCNN1B, SEMA4D, SEMA4G, SEMA5A, SENP7, SERPINA5, SEZ6L2, SF3A1, SFRP2, SGO1, SGPL1, SH3BP2, SHISA6, SHROOM3, SIGIRR, SLAMF7, SLC11A2, SLC16A1, SLC16A3, SLC18A2, SLC1A5, SLC25A44, SLC38A10, SLC4A4, SLC6A9, SLC7A5, SLFN5, SMOC2, SNW1, SOS1, SOS2, SOX12, SOX5, SP1, SPAG5, SPINK1, SPP1, SRF, SRM, SRSF1, SRSF11, SSNA1, SSR1, SSR4, SST, ST6GAL1, ST8SIA2, ST8SIA6, STAMBP, STAMBPL1, STXBP2, SULF2, SYN2, SYNDIG1, SYTL2, TAF11, TAPBP, TBC1D15, TEDC1, TFF3, TFG, TGFBR2, THBS1, THRAP3, THYN1, TLE4, TLL1, TLR1, TMC8, TMEM126A, TMEM141, TMOD1, TNFRSF1A, TNFSF4, TNIP2, TNS4, TOMM34, TOMM70, TOPBP1, TRAFD1, TRMT2B, TRPC3, TSPO, TTC21B, TTC23L, TUBB2B, TUBG2, TUBGCP5, TUFM, TULP3, TXN2, TYMS, UBE2E1, UBE2I, UBE2J1, UBE2M, UBE2V1, UBQLN2, UGT2B28, UPP1, URGCP, USP9X, UTF1, UVRAG, VAMP7, VAPB, WASF1, WASHC4, WDFY2, WDR4, WFDC1, XK, YWHAH, ZBTB20, ZC3H14, ZDHHC24, ZEB1, ZFHX4, ZFP36L1, ZNF148, ZNF30, ZNF318, ZNF621, ZNF654, ZNF841, ZSCAN1

Column: ADVS-8-2101458-s013.xlsx-S_Table_8_3_GSE21032-Unnamed_166
Caption: Supporting Table 8.3  Click here for additional data file
Genes (537): ABCA12, ABR, ACACB, ACAT1, ACBD5, ACOT13, ACOX1, ACP2, ACTA2, ADAMTSL1, ADGRA2, ADGRF1, ADH5, ADPRM, AGFG2, AGRP, AHDC1, AIFM1, AKAP9, ALAS1, ALLC, AMDHD1, AMOTL2, ANAPC2, AOPEP, AOX1, AP3M1, APOOL, APPL1, ARHGEF16, ARID5B, ARPC1B, ASH1L, ASPH, ASPM, ATG2A, ATP13A3, ATP1A1, ATP2B1, ATP5F1A, ATP5MC1, ATP5MJ, ATP9A, ATXN1, AZI2, B3GALNT2, BCAT1, BCKDHB, BDKRB1, BHLHE41, BRF1, C1orf116, CAB39, CACNA1A, CACNA1E, CAMK1, CAMSAP3, CANX, CBX5, CBX6, CCDC74A, CCL2, CCL23, CCN2, CCNF, CCNY, CCT8L2, CD14, CD1A, CD300A, CD3D, CD5, CD83, CD96, CD99L2, CDC42, CDC42EP2, CDC42EP4, CDC6, CDHR5, CDKN2C, CDYL, CENPM, CEP15, CFAP91, CGN, CHIT1, CHMP4C, CHTF18, CITED2, CKAP2, CLDN11, CLDND1, CLEC2B, CLEC4A, CLTA, CMC2, COL14A1, COL1A2, COL3A1, COL4A5, COLEC10, COMT, CORO1A, CPA4, CPNE3, CPSF6, CRHR2, CRIM1, CRIP1, CRLF1, CRYZL1, CSE1L, CSF2, CSK, CSRP2, CTSD, CTSL, CXCL1, CXCL3, CXCL6, CYP2B6, CYTH1, DAP, DARS1, DBI, DCTD, DCTN1, DDIAS, DDX28, DDX50, DEPTOR, DGUOK, DHCR24, DHRS3, DIAPH1, DLG4, DNAJB1, DPH2, DRC11, DYNLT3, E2F7, ECHDC1, EEF1E1, EGLN1, EGLN3, EGR2, EGR3, EGR4, EHBP1L1, EHD2, EIF3E, ELOVL4, ENC1, EPB41, EREG, ERI3, ESD, ESRRA, ETF1, ETV2, EXOSC9, EZH2, FADD, FADS2, FAM107B, FAM171A1, FAM20A, FAS, FBL, FCGR2A, FEN1, FERMT2, FGF13, FHL1, FLNB, FN1, FNTA, FOXA1, FSCN1, FTMT, FZD2, FZD5, G6PC2, GABBR1, GABRA5, GALC, GALNT1, GAPVD1, GARRE1, GART, GASK1A, GCH1, GCLC, GCSH, GFM2, GLRX, GLUL, GNB1, GNG11, GNG5, GNMT, GNPDA2, GNRH2, GORASP1, GPR35, GPRC5A, GRB2, GRIA2, GRK5, GRPEL1, GSK3A, GSTM1, GTF2A1, GTF2E1, H1-10, H2BC12, H2BC14, HBE1, HEXB, HINT1, HK3, HLF, HMHB1, HNMT, HOMER1, HOOK1, HOXC10, HS3ST2, HSDL2, HSP90B1, ICOSLG, IDH1, IFI35, IFI44, IFIT1, IFNA13, IFRD2, IFT122, IGFBP5, IGSF3, IGSF8, IKBKB, IL13RA2, IL1B, ING3, IRAK4, IRF4, ISG20, ITGB1, ITIH1, ITM2B, ITPK1, JMJD7-PLA2G4B, JUND, KCNN2, KDM1A, KIAA0232, KIFAP3, KIT, KPNA6, KRT10, LAMA5, LAMC1, LAMP2, LGALS3BP, LGMN, LIMK2, LIN37, LMO7, LPCAT1, LRRC14, LRRFIP1, LSM10, LTBP1, LYRM7, MAD1L1, MAFF, MAGI1, MAN2B2, MAP3K20, MAPK11, MAPK13, MARCKS, MAT2A, MATR3, MBD4, MC5R, MCL1, MCM10, MCM7, MED1, MED14, MED20, MEF2C, METTL13, MGAT5, MGST2, MMP7, MMS19, MPO, MPZL1, MRPL34, MT1HL1, MTAP, MTF1, MTMR6, MTMR9, MTSS1, MYCBPAP, MYH4, MYL12A, MYLIP, MYO1E, MYOM2, NAA10, NAA25, NAA35, NADSYN1, NAPA, NASP, NAV2, NCAPG2, NCF2, NCOA2, NCOR2, NDRG1, NDUFS2, NDUFS8, NF1, NFASC, NFKBIA, NFYB, NIBAN3, NKX2-2, NLK, NME3, NOC2L, NPY1R, NR1D2, NR2F2, NUBP1, NUP58, ODC1, OR2V2, OR5A2, OTUB2, PAQR3, PCDH17, PCDHB14, PCED1B, PCSK2, PCSK7, PDE2A, PDE4D, PDGFA, PDZD2, PELO, PEMT, PFN2, PGAP1, PGAP6, PIAS1, PIK3R1, PKIG, PKNOX1, PLTP, POGLUT1, POLA1, POLD3, POLG, POM121, POR, POSTN, POU1F1, POU4F2, PPIA, PPT2, PRPF19, PRRG1, PSD4, PTCH2, PTGDR, PTGS2, PTP4A3, PTPA, PTPN6, PTPRN2, PTTG1, QSOX1, RAB25, RAB2A, RAB5A, RAB9A, RAC1, RASA4, RAVER2, RDH14, RFC2, RFXANK, RHOXF2B, RIT2, RMP64, RNASEH2A, RNF128, RPAIN, RPE, RPL10, RPL31, RPL34, RPS19, RPS24, RRP9, RTRAF, S100A14, S100A8, S100A9, SARDH, SATB1, SAV1, SC5D, SCG5, SCIN, SCN11A, SDF2L1, SELENOP, SEMA4G, SEMA5A, SERINC1, SERPINB3, SERPINF1, SFMBT2, SFXN1, SGK1, SGO2, SGPP1, SHISA8, SLC13A3, SLC16A1, SLC16A10, SLC25A24, SLC26A11, SLC2A6, SLC30A9, SLC31A1, SLC38A1, SLC39A8, SLC6A11, SMAD3, SNAI2, SOD1, SOD2, SOX17, SP100, SPARC, SPAST, SPCS1, SPINK1, SPOCK2, SPTBN1, SPTSSA, SREK1IP1, SRPX2, SRRT, SRSF3, SSTR1, SSU72, STEAP1, STOML2, STS, STT3A, SUMO2, SYT1, TAB2, TAF12, TAGLN, TARP, TCEAL4, TEC, TENT4A, TESC, TFPT, TGFB3, TGIF1, TGM2, TGOLN2, TIAL1, TIE1, TIFA, TIMM17B, TIMP2, TMBIM6, TMC8, TMEM109, TMEM259, TMEM263, TNFSF10, TNFSF15, TNNT2, TOMM20, TOR2A, TPM3, TRA2B, TRAPPC14, TRIM4, TRPC6, TSPAN6, TSPAN8, TSPOAP1, TTC9, TUBB6, TULP3, TVP23B, TXNIP, TXNRD1, TXNRD2, UBC, UBE2E2, UCP2, UNG, USP6, UTP18, VASP, VNN1, WARS1, WNT8A, WNT9B, ZBTB46, ZCCHC24, ZNF207, ZNF254, ZNF282, ZNF318, ZNF438, ZNF768, ZNF875, ZSCAN32

Column: ADVS-8-2101458-s013.xlsx-S_Table_8_3_GSE21032-Unnamed_167
Caption: Supporting Table 8.3  Click here for additional data file
Genes (531): AAR2, ABCG2, ABI2, ACOT7, ADAM10, ADAMTS17, ADAP1, ADH6, AFF1, AJAP1, AKAP5, AKT3, ALG13, ALX4, AMD1, AMPD3, ANAPC1, ANGPTL4, ANKRD13A, ANKRD33, ANP32B, ANP32E, ANXA13, ANXA4, AP2B1, AP2S1, APAF1, APCDD1, APOBEC3C, ARAP2, ARHGDIB, ARHGEF9, ARL3, ARRDC1, ASB9, ASNS, ATG5, ATP1B1, ATP2C1, ATP5IF1, ATP6V0B, ATP6V0E2, ATP6V1G1, ATR, AUNIP, B4GALNT4, BAG2, BAK1, BCAN, BDH1, BDKRB1, BDKRB2, BEX1, BMP5, BOLA2, BRD1, BRD8, BTG1, BTG2, C11orf58, C2CD3, C5AR1, C7, CAMK1, CAMSAP1, CAMSAP2, CARD16, CARS1, CAVIN1, CBX6, CCL18, CD1B, CD27, CD28, CD36, CD84, CDC20, CDC23, CDC6, CDH3, CDR2L, CEBPA, CEBPD, CELSR3, CENPA, CENPM, CENPQ, CFAP221, CFAP70, CHAC1, CHCHD10, CHEK2, CHGA, CHTOP, CIBAR1, CKB, CLIP1, CLN3, CLU, CNOT7, CPNE8, CRELD1, CSE1L, CSF2RA, CST7, CSTB, CTSL, CX3CR1, CXCL11, CXCL9, CXCR6, CYP27B1, CYSTM1, DBI, DCAF8, DCPH1, DDAH2, DDIT3, DEMA1, DHRS7B, DICER1, DKK1, DLX5, DNAJB11, DNPH1, DOHH, DPCD, DSE, DUSP2, EDNRA, EGR2, EIF4G2, EMP1, ENKUR, EPDR1, EPO, ERG, ERGIC2, ETF1, ETV5, EXOSC2, F2R, FAM171A1, FAM174B, FAM229B, FAM91A1, FANCL, FBXO2, FBXO33, FEZ1, FGB, FGF13, FHOD1, FJX1, FKBP4, FNBP1L, FOSL1, FOXO1, FOXQ1, FRAS1, FRMD5, FSTL1, FUBP1, FXYD2, FXYD3, FZD5, GATB, GATM, GCSH, GDF11, GDI1, GDPD2, GID8, GJB3, GLI2, GLIS2, GMPPA, GNS, GPR153, GPRC5C, GPT2, GRP, GSDMB, GSTP1, GTPBP1, GTPBP4, GUCY1B1, GYPC, H2AC7, HBZ, HCLS1, HDDC2, HDHD2, HEATR1, HERC5, HIF1A, HIGD1A, HLA-DQA1, HLA-E, HMOX1, HNRNPD, HOOK2, HOXA3, HOXB1, HOXC10, HPD, HRAS, HRC, HSDL1, HSP90B1, HYDIN, ICAM1, ID2, ID4, IDH3A, IFNA14, IFNG, IGFBP2, IGFBP5, IL13, IL18RAP, IL1R1, IL1RN, IL6, ILK, IMMT, INPPL1, IRF2BP2, IRX2, ITGAL, ITGB8, IZUMO1, JADE1, KCNN3, KCTD15, KCTD9, KIDINS220, KIF14, KIFBP, KL, KLF9, KLHL2, KPNB1, KRT4, LAMP2, LDHB, LEP, LFNG, LIN7C, LMAN2, LMTK3, LONRF2, LOX, LPAR6, LPCAT1, LSR, LY75, LYPD1, LYPLA1, MAFB, MALT1, MAP2, MAP4, MAPK11, MAPK9, MARCKS, MARK2, MAT2A, MBP, MCM6, MCM8, MCTP2, MDM2, MED24, MED6, MET, MLEC, MLLT1, MMP8, MMRN1, MOB4, MPPE1, MRAS, MRPL19, MRPL39, MSX1, MT1A, MTM1, MYF6, MYO1E, NAGA, NAMPT, NAV3, NDE1, NDOR1, NDUFA3, NDUFB10, NDUFB6, NDUFS1, NECTIN4, NFE2L1, NHEJ1, NKD2, NMT1, NOP14, NPTX2, NRBF2, NRCAM, NSG1, NUP153, NUP37, NUP50, NXPH1, NXT2, OLR1, OR2A4, OR2A7, OR8D4, ORC5, OSBP2, OXCT1, P2RX4, P2RY10, P4HA2, PA2G4, PALM2AKAP2, PAPSS2, PAX2, PCDH18, PCP4, PCTP, PDLIM4, PELI1, PEX3, PFKP, PGAP3, PGK1, PGM1, PHLDA3, PIK3CA, PKDREJ, PKN2, PKP1, PLA2G12A, PLA2G2E, PLA2G4B, PLAC8, PLPPR1, POLA1, POLD1, POLR1H, POM121, POP7, PPARGC1A, PPIG, PPP1R3B, PPP1R7, PPP2R2D, PPP3CB, PRELID3B, PROM1, PRPS1, PSMA1, PTGS1, PYGB, QDPR, RAB27B, RAB5C, RABEP1, RAC2, RAF1, RALGPS2, RAP2C, RASSF9, RB1, RBM34, RECQL, RESF1, REX1BD, RFX1, RGS16, RHOBTB1, RHOBTB3, RIT1, RLIM, RNF126, RNF144B, RNF151, RNF19B, RNF6, RPA1, RPL11, RPL35A, RPP21, RUNX1, S100P, SACK1G, SACK1H, SAMD5, SAP30L, SAPCD2, SASH1, SAT2, SAV1, SCHIP1, SDHD, SDR16C5, SDS, SEC61A1, SEMA5B, SENP5, SERPING1, SETD7, SFTPB, SGK1, SHCBP1, SIGLEC7, SIKE1, SINHCAF, SIPA1L1, SLC16A1, SLC19A1, SLC25A46, SLC2A1, SLC37A4, SLC3A2, SLC6A12, SLC9D1, SLCO4A1, SLPI, SMAD6, SMPDL3B, SMTNL1, SNTB1, SNX10, SNX5, SOD2, SORBS2, SOX7, SP5, SPATA7, SPDEF, SPEN, SPON1, SPP1, SPPL2A, SPRR1B, SQLE, SRC, SRPX, SRSF3, SSTR2, ST3GAL5, STAT1, STK32A, STK4, STOM, STT3A, STX16, SUDS3, SULF2, SUMO2, SUPT3H, SYNJ2, TACC3, TADA2A, TAF13, TAPT1, TARP, TARS1, TAX1BP3, TBC1D13, TBCE, TBR1, TCEA2, TFCP2, THEMIS2, THOC1, TIPIN, TLR3, TM4SF1, TMED7, TMEM171, TMEM47, TMEM97, TMPRSS11D, TMPRSS15, TPBG, TPM2, TRAF4, TREM2, TRPM2, TSN, TST, TTK, TTLL12, TUBB, TUBB4B, TWF2, TYMS, TYROBP, UAP1, UBA1, UBE2D3, UBE2G1, UBE2I, UPF3A, USP11, USP54, VAMP5, VDR, VTN, WFDC1, XCL2, XYLT1, YOD1, ZBTB16, ZBTB20, ZCCHC9, ZFP36, ZKSCAN5, ZMYND12, ZNF107, ZNF112, ZNF22, ZNF277, ZNF304, ZNF526, ZPR1, ZSCAN32, ZWINT

Column: ADVS-8-2101458-s013.xlsx-S_Table_8_3_GSE21032-Unnamed_168
Caption: Supporting Table 8.3  Click here for additional data file
Genes (530): A2M, AASS, ABCC10, ABLIM1, ACSBG1, ACSS3, ACTL6A, ACTN1, ADAMTS15, AIM2, AKAP12, AKIRIN2, AKNA, AKT2, ALAS1, ALDH1L2, ALDH7A1, ALPL, ANAPC4, ANGPTL2, ANLN, ANP32B, ANXA5, APAF1, APOA5, APOC1, AQP3, ARAP3, ARFGEF3, ARHGAP26, ARHGEF12, ARHGEF3, ARL4C, ARRDC1, ATP11A, ATP2C1, AURKA, B3GNT5, B3GNT7, BCAT2, BCL2, BCL2L2, BCL3, BFSP2, BLM, BPIFA3, BPNT1, BRD2, BST2, C11orf96, CA1, CAB39L, CACNA1A, CACNA2D3, CALB2, CAMK2N1, CAMKV, CARD10, CASP3, CASP8AP2, CBX6, CC2D1B, CCN2, CCNA1, CCNE1, CCT3, CD274, CD44, CD69, CDC20, CDC42EP1, CDC42EP3, CDC7, CDCA8, CDKN2AIP, CDV3, CELA2A, CENPO, CFAP20DC, CFAP69, CHAF1A, CHCHD5, CIRBP, CMC2, COBLL1, COL11A1, COL18A1, COL2A1, COL4A2, COL4A5, COQ2, COX10, CPEB2, CPLX2, CPS1, CRADD, CRYAB, CRYL1, CSNK1G2, CTBS, CTSG, CXCL10, CXCL5, CXCR5, CYB5B, CYFIP2, CYP2D6, CYP51A1, DDX19A, DEPDC7, DHRS1, DHX40, DKK3, DLAT, DMPK, DMRTC2, DNAJA4, DOP1B, DPAGT1, DPY19L3, DRAM1, DRC4, DUSP5, ECE2, EGR2, EHD2, EID1, ELAVL3, ELL2, ELOVL6, ENC1, EPHB4, ERCC4, ERF, ERLIN2, ETFB, EVC2, FABP3, FABP5, FABP7, FAM168A, FANCI, FARS2, FBXL2, FBXW10B, FCGR2B, FCRL1, FDXR, FEZ1, FGFR1, FGG, FIGNL1, FLNC, FMR1, FN1, FOXF2, FOXM1, FOXO1, FRMD6, FST, FZR1, G0S2, GABARAP, GAL3ST3, GALNT11, GALNT18, GAREM1, GAS2, GATA3, GCDH, GCKR, GFAP, GJB3, GLO1, GLRA2, GNB2, GNS, GOLIM4, GPR176, GPR87, GPRC5B, GRN, GRPEL2, GRPR, GSAP, GSTZ1, GYS1, HIC2, HIPK2, HMCN1, HMGB2, HMGN3, HMOX2, HNRNPAB, HOXA2, HOXA6, HP, HRG, HSPD1, HSPE1, IER2, IFNA16, IFNG, IFNGR1, IGDCC3, IGFBP2, IL1RAPL2, IL7R, IL9R, INSIG2, INSL5, IP6K2, IPO7, IRAK1, IRF2, IRF8, IRF9, ITGB6, ITGBL1, ITK, ITPR1, JADE2, JMJD4, JPT1, JTB, KCNC4, KCNE3, KCNN4, KCTD12, KIF22, KIF2B, KIF5B, KIN, KRT10, KRT14, KRT26, KRT39, LARP6, LGALS8, LIFR, LILRB3, LIX1, LMNB1, LMO7, LONP2, LRATD1, LRIG1, LRR1, LRRC28, LRRC37A2, LRRFIP1, LTBP2, LUM, LYZ, MAD2L1, MAF1, MAP2K5, MAP3K11, MAP3K7CL, MAPK10, MAPK3, MAT1A, MCM10, MCM3, MDC1, MECP2, MEGF10, MEST, MICB, MICU2, MKI67, MLN, MMP10, MMP11, MMP9, MMS19, MOAP1, MOBP, MORC4, MRPL27, MS4A4A, MSN, MTARC2, MTCL1, MTF2, MTMR1, MTMR12, MTMR4, MTR, MYCL, NCAN, NCAPG2, NDEL1, NDRG2, NDUFB4, NDUFC1, NECTIN1, NEDD4, NELL1, NFKB1, NIT1, NLK, NOP16, NOTCH2, NPAS2, NR1H2, NR4A2, NREP, NSMAF, NSMCE3, NUMA1, NUSAP1, NXF1, OCLN, ODC1, OGFOD3, OR52K2, OR5F1, OTUD6B, PANX1, PARK7, PATJ, PBXIP1, PCGF5, PCLAF, PCNA, PDCD10, PDCD6, PDCL, PER3, PGGHG, PHF21A, PI4KA, PIAS2, PIK3IP1, PIK3R4, PIP5K1B, PKD2, PLA2R1, PLAA, PLBD1, PLEKHA5, PLEKHF1, PLK2, PLK4, PLOD3, PLP2, PLS1, PNMA3, PNMA8A, PNRC1, POLD2, POLR1B, PPIB, PPM1A, PPM1F, PPP1R16B, PRAMEF1, PRKD3, PRNP, PRPF3, PRRC2B, PRSS50, PSEN2, PSMA2, PSMA5, PSMB8, PTGDS, PTK2, PTPN14, PTPRF, PTPRK, PTPRT, PUS10, PYCARD, PYGL, RAB12, RAB1B, RAB37, RAB40C, RABEP2, RAF1, RASGEF1C, RBBP4, RBM8A, RCC1, RCCD1, RELA, RELN, RETSAT, RFC1, RHOB, RHOH, RIPOR1, RLIG1, RLN1, RND3, RNF181, RNF182, RNFT1, RPL12, RPL13, RPL31, RPL37, RPS18, RPS6KA1, RPS6KA2, RPUSD1, RPUSD3, RUVBL1, RYK, S100A1, S1PR3, SAA1, SCN1B, SCO1, SDC1, SDHB, SEC62, SELE, SEMA3G, SEMA6A, SERPINA10, SERPINA5, SERPINB9, SERPIND1, SET, SEZ6L2, SF3B5, SFN, SFXN1, SGSM3, SHANK2, SHC1, SHOX2, SIN3B, SIRAL1, SKA1, SLC10A1, SLC25A28, SLC26A9, SLC29A1, SLC38A1, SLC48A1, SLC4A8, SLC52A3, SLC7A1, SMAD6, SMURF2, SNTA1, SOBP, SORBS2, SORCS2, SPAG4, SPRY1, SQLE, SRF, SRPRB, SRSF11, SSTR3, STIM1, STX4, SUCLA2, SUPV3L1, SURF4, TAX1BP3, TBC1D2, TBCA, TBP, TBPL2, TCF7L2, TCL1A, TECR, TEK, TEX261, TGFB2, TGFBR1, TGFBR3, TGM2, TIMP2, TKT, TLR1, TMEM132A, TMEM154, TMEM263, TMEM87A, TMOD1, TNP2, TNS3, TOM1L1, TONSL, TOR4A, TPH1, TPPP3, TRAF1, TRAF7, TRMT6, TSPAN2, TTC9, TUSC3, U2AF2, UBE2G2, UBE2K, UBE2S, UCHL1, UNC119, UPF1, UPP1, USF1, USP10, USP34, UTP25, VEZF1, WASL, WIPF1, WNT8B, WWTR1, YWHAG, YWHAQ, ZAP70, ZBTB10, ZBTB8A, ZCCHC2, ZEB1, ZFY, ZMAT3, ZNF267, ZNF283, ZNF404, ZNF418

Column: ADVS-8-2101458-s013.xlsx-S_Table_8_3_GSE21032-Unnamed_169
Caption: Supporting Table 8.3  Click here for additional data file
Genes (526): ABCA12, ABCC4, ACAA2, ACACA, ACADL, ACADSB, ACOT7, ACSBG1, ACY3, ADAMTS2, ADAP2, ADGRL4, AGMO, AGR2, AIF1L, AIM2, AKAP13, AKT3, ALKBH2, ALMS1, AMACR, ANGPT1, ANO5, ANO6, ANXA3, AOPEP, APBB2, APC, ARHGAP36, ARHGDIB, ARID1B, ARIH2, ATG4B, ATRX, AURKB, B3GNT8, BAHCC1, BCAM, BCKDHA, BCO1, BDNF, BIRC5, BIRC7, BLNK, BMAL2, BMP1, BMP7, BTBD1, C3AR1, C3orf38, CA1, CACNA1B, CACNA2D2, CALCA, CALD1, CAMP, CBS, CBX1, CCDC183, CCL1, CCL5, CCL8, CCNA2, CCNE2, CCNL1, CCR1, CCR2, CCT4, CDC5L, CDH1, CDK1, CDK5RAP3, CDR2, CDS1, CEACAM6, CENPU, CENPV, CEP43, CEP55, CFI, CHGB, CHMP3, CLK1, CLMP, COBL, COL16A1, COL3A1, COL5A2, COPS5, CPQ, CPT1A, CPTP, CTBP1, CUL4A, CXCL1, CXCL10, CXCL12, CXCL2, CXXC5, CYP46A1, DAB2, DAB2IP, DACT1, DAGLB, DCC, DCK, DHCR24, DHFR, DLX1, DLX2, DMPK, DNAJC12, DORIP1, DPEP2, DPH6, DPPA4, DRAXIN, DTNB, DUOX1, EDN1, EED, EEF1A1, EFHD2, ENSA, EPHA3, EPHX1, EPS8, EREG, ETNPPL, EXOSC3, FAH, FBN1, FBXO46, FDFT1, FEM1B, FES, FGFBP1, FKBP1A, FLNA, FLNB, FLVCR2, FST, FXR1, FYB1, FYRD1, G6PD, GABRA2, GALNT13, GATA1, GEM, GINS3, GIT2, GJA1, GNB4, GNG11, GNPNAT1, GOLGA8B, GPR132, GPR183, GPR6, GPX3, GRIN2C, H2BC11, H2BC12, H2BC9, H3C10, H4C11, H4C14, HELZ2, HIF1AN, HIGD2A, HLA-DQB1, HMBOX1, HMG20B, HNRNPA3, HOXA6, HOXA9, HOXD1, HPS1, HSD11B1, HSPA5, HSPB8, HTR1F, ICA1, IFI44, IFNA17, IGF1, IGF2R, IL27RA, IL2RA, IMMP2L, IRF7, JAML, JOSD1, JUNB, JUND, KANK3, KCNQ1, KCTD7, KDM6B, KIAA1217, KIZ, KLF6, KLRK1, KMT5B, KRIT1, KYNU, LAMB2, LANCL1, LAP3, LEAP2, LIMD1, LIMK1, LRIG2, LRRC32, LRRFIP1, LSM11, LUC7L3, LYZ, MACF1, MACO1, MAFG, MAGOHB, MAML2, MAN2A2, MAPK13, MAPRE3, MARCKS, MBTPS1, MCAT, MCM3, MCM4, MCM6, MEAK7, MGLL, MIMS1, MMP11, MMP15, MOCOS, MOCS2, MPEG1, MRPL12, MRPL23, MSC, MSH2, MSH6, MSI1, MSRB2, MSX2, MT1E, MTNR1A, MTPAP, MTRR, MVP, MYEOV, MYL3, MYOCD, N4BP3, NAP1L4, NAV3, NCALD, NCAPG2, NDUFC2, NDUFS3, NDUFV3, NEDD9, NFKBIA, NGLY1, NHERF1, NMNAT3, NOL7, NPC2, NPY1R, NR1D1, NR2F2, NRXN1, NSD2, NT5E, NTN4, NUAK1, NUCLEOLIN, NUDCD2, NUDT7, NUMA1, NUP153, NUP98, ODAD3, OPTN, OR4D11, OR5AP2, OTX2, OXTR, P2RX4, P2RY13, P3H4, P4HA1, PAM, PARP1, PARP8, PCSK6, PCYT2, PDS5B, PDSS1, PEA15, PER1, PFKL, PIAS3, PIBF1, PIGN, PIGO, PIK3C2A, PIK3CA, PIP4K2B, PIP5K1C, PITX3, PLAA, PLCE1, PLCXD2, PLK1, PLK4, PLXNC1, POFUT2, POGLUT2, POLD1, POLE, POLR1E, POU3F4, PPL, PPP2CA, PPT1, PREPL, PRKAR1A, PRPF4, PRR15L, PSMA3, PSMA7, PSMD5, PSME1, PSTPIP2, PWP1, PXN, PYGB, PYGM, RAB15, RAD18, RAP2C, RARS1, RASGRP1, RASL10B, RASSF5, RBBP8, RBM26, RBM47, RCOR1, RDH5, REV3L, RGS10, RGS5, RGS9, RHOB, RHOBTB3, RIT1, RNASET2, RNF130, RNF20, RNF44, ROS1, RPL13, RPL36, RPL37A, RPS18, RPS6, RPS6KA2, RPS6KA5, RPS8, RPTOR, RRP1, RSPO1, RUNDC3B, RXRB, S100A3, SALL4, SAXO2, SBNO1, SCAP, SCEL, SCN2B, SELL, SELPLG, SEMA6B, SERPINA5, SERPINB8, SERPINC1, SERPIND1, SF3B1, SFR1, SFXN5, SGCB, SGK1, SGMS2, SGPP2, SH3KBP1, SHC1, SHCBP1, SHMT2, SIGIRR, SKA3, SKIC8, SLC1A2, SLC25A15, SLC25A24, SLC25A42, SLC29A2, SLC2A5, SLC32A1, SLC35D3, SLC38A10, SLC43A1, SLC4A1AP, SLC7A10, SLC7A2, SLC9A1, SLCO3A1, SLF2, SLITRK3, SMAD1, SMAD2, SMAD3, SMARCC2, SMARCD1, SMC3, SMPD3, SMS, SMYD3, SNRPD1, SNX20, SORBS1, SOX3, SP3, SPIB, SPICE1, SPRR1A, SPTLC3, SRC, SRR, SS18, SSNA1, SSTR4, ST14, STAG1, STAMBP, STAP1, STXBP3, SUPT4H1, SUPT6H, SYNE3, TBCB, TBX21, TCEA1, TENT5C, TEP1, TFAP2B, TFPI, TFR2, TGFBI, TGIF1, THOC7, TIMM8B, TMBIM4, TMED3, TMEM135, TMEM40, TNFRSF10C, TNFRSF12A, TNFSF10, TOMM7, TP53, TPGS2, TPRG1, TPX2, TRAF3IP3, TRAM2, TRIL, TRMT61A, TWSG1, TXN, TXNIP, TYMS, TYRO3, TYW2, UBAP2L, UBE2H, UBE2J1, UBR3, UBTF, UCK1, UGCG, UGT2B15, UNC5B, UPF3B, USP31, UTP25, VAC14, VAPA, VDAC3, VNN1, WFDC2, WNT2, XCL1, YWHAQ, ZBTB40, ZFP41, ZFY, ZMIZ1, ZMYM4, ZNF165, ZNF225, ZNF236, ZNF268, ZNF331, ZNF33A, ZNF358, ZNF532, ZNF711, ZNF75A, ZNF841

Column: ADVS-8-2101458-s013.xlsx-S_Table_8_3_GSE21032-Unnamed_170
Caption: Supporting Table 8.3  Click here for additional data file
Genes (521): ABCA1, ABCG1, ABRACL, ACADSB, ACAT1, ACTR1B, ADCY7, ADGRG6, AFF3, AFM, AFTPH, AGBL4, AKAP10, ALDH3A2, ALDH6A1, ALKBH5, ANGPT1, ANK1, ANKMY2, ANKRD13A, ANP32A, ANXA1, AP2S1, APCDD1, APOA1, APOBEC3F, APP, AR, ARHGEF9, ATAD2B, ATF1, ATIC, ATP1B3, ATP2A3, ATP2B4, AXIN2, B3GNT9, BACH1, BAMBI, BCHE, BCKDHB, BHLHE22, BIRC5, BLM, BLVRB, BOLA2, BTN3A2, C11orf58, C1QB, C1orf116, C2CD5, C3orf52, C8B, CACFD1, CACNA2D2, CACNB1, CAD, CALHM6, CALR, CANX, CAPG, CAPN6, CARD10, CARS1, CASC3, CASK, CCND2, CCR1, CD14, CD244, CD72, CDC42EP2, CDH5, CDK2AP1, CDK5R1, CDKN2C, CEBPD, CENPL, CEP15, CEP55, CEP68, CEP76, CHRNE, CLCN2, CLCNKB, CLDN1, CLDN10, CLOCK, COASY, COCH, COL4A2, COL5A2, COX4I1, COXFA4L3, CRABP2, CRH, CRP, CSGALNACT1, CTNNA2, CUTA, CXCL13, CXCR5, CXXC5, CYFIP1, CYP1A2, CYTH2, DCP1B, DCXR, DDAH1, DDT, DECR1, DELE1, DENND4C, DENND5A, DGKD, DGUOK, DHCR24, DHRSX, DHX32, DLG5, DNAAF2, DNAJB8, DNAJC7, DOT1L, DPYSL2, DSCAM, DSEL, DTWD1, DUSP29, DUSP9, EFEMP2, EGR2, EHD3, EID1, EIF3G, ELMOD2, ELOC, EN1, ENO2, EPS8L1, ERG28, ETF1, EVI5, EVL, EXTL3, EYA4, EZH2, F2R, F2RL1, FAM169A, FAM171A1, FANCI, FBXO28, FBXW11, FCHSD1, FHL1, FKBP10, FKBP5, FMN2, FOXA1, FOXD4, FOXF2, FOXJ1, FXYD3, FXYD7, FZD7, G6PC3, GAL, GATA3, GCNT2, GDE1, GDF15, GET1, GLRA1, GMFG, GNAS, GNPTAB, GOLGA2, GP1BB, GPR150, GPR37, GRAP2, GRIP1, GSN, GTF3C1, GZMA, H3C15, HAPLN1, HAVCR2, HBE1, HCLS1, HDLBP, HFE, HLA-DRB4, HMGCL, HOXB2, HPS4, HS2ST1, HSD17B4, HTRA2, IDI1, IFITM1, IFNA2, IFNAR2, IFNGR1, IFT81, IGSF8, IL10RB, IL1A, IL1RAP, IL2RB, IL32, IL33R, ILF3, INA, IRAK3, ISG15, ISL1, ISM2, ITGAV, ITM2A, ITM2B, ITPR1, ITPRIP, ITSN1, JAM2, JCAD, KATNA1, KCND3, KCNE3, KCNQ2, KDF1, KIFC3, KLF9, KPNA4, LAMA1, LARP1, LDB2, LDHA, LENEP, LGALS9, LIMK2, LOXL2, LPCAT4, LPGAT1, LRP11, LSM3, LSM5, LYAR, LYLDT1, MALSU1, MAML3, MAP2K1, MAP4K5, MAPK13, MAPK3, MARCKS, MBD2, MBTD1, MCAM, MCIDAS, MCM10, MDM4, ME2, MFGE8, MFSD1, MID1, MINPP1, MLLT3, MMD, MMP2, MOK, MPRIP, MPST, MRPL14, MRPL40, MRPS30, MSLN, MSR1, MTIF2, MTNR1B, MX1, MYBL1, MYBPHL, MYH10, MYH9, MYLIP, N4BP2L1, NAA50, NANOG, NCAPG, NDP, NDST1, NDUFA9, NDUFV2, NEIL1, NEIL2, NF2, NFE2, NFIL3, NFKBIA, NID1, NKG7, NKX6-2, NNMT, NOP16, NOP58, NOTCH4, NPAS1, NPFFR1, NR6A1, NUP107, NUP155, NUP85, OASL, OGFOD1, OPRK1, OR52L1, OR52M1, PABPC3, PADI1, PAQR3, PCDHB7, PDAP1, PDCD11, PEX11B, PGD, PHLPP2, PIGF, PIK3CB, PIP4K2A, PLA2G6, PLAC8, PLEKHA2, PLEKHA3, PLRG1, PNMA1, PNMA3, PNPLA1, POLA1, POLE2, POLR1A, PPA1, PPFIA4, PPHLN1, PPIC, PPP2R2A, PPP3CA, PPP3R2, PRAC1, PRC1, PRIM1, PRKAR2A, PRKD2, PROCR, PRSS23, PSMA4, PSMA5, PSMC2, PSMD14, PTCD2, PTPN5, PTTG1, PWP1, PXMP4, RAB21, RACGAP1, RACK1, RAD54L, RANBP2, RANBP9, RAPGEF2, RBKS, RBL1, RBMS1, RDX, RECK, RFC4, RFC5, RGS10, RGS7, RHAG, RNF13, RPL12, RPL15, RPL38, RPL8, RPS10, RPS15A, RPS20, RPS6KA3, RPS6KA5, RRP7A, RUNX1, S100A10, S100A11, S100A4, SACK1E, SAMD8, SCAMP1, SCARB2, SDCBP, SEMA6C, SEPHS1, SERPINA5, SERPINE2, SERPINH1, SESN3, SHKBP1, SHMT2, SIVA1, SLC15A2, SLC15A3, SLC25A13, SLC25A22, SLC25A5, SLC29A1, SLC35A5, SLC35D1, SLC35F6, SLC43A1, SLC66A2, SLC6A15, SLC6A6, SLC8A2, SLFN12L, SLIRP, SMARCA2, SMIM3, SNAI2, SNN, SNTA1, SNX13, SPAST, SPNS1, SPRED3, SPTAN1, SRSF10, SRSF2, SSTR5, ST13, ST14, STAT3, STRAP, SUMO2, SUSD4, SUSD6, SYK, SYTL2, TACSTD2, TAPBP, TATDN1, TBL2, TCF25, TFDP2, TGFBRAP1, TGM2, THBS1, TICRR, TIGAR, TIPARP, TJP3, TK2, TMED2, TMEM106C, TMEM158, TMEM170B, TMEM64, TMEM8B, TMPO, TMPRSS15, TMPRSS6, TNF, TNFRSF19, TNFSF12, TNS2, TOB1, TOMM40, TOMM70, TOR3A, TOX3, TPBG, TRAPPC3, TRIM46, TRIM58, TRNAU1AP, TRPM2, TSLIG3A, TSN, TTK, TUBA1A, TUBA4A, TXNRD1, UBA52, UBE2C, UBE2D3, UBE2E3, UBE2H, UBE2K, UBE2L3, UBE4A, UBL4A, UBR5, UQCRC2, USP34, USP7, UTY, VIPR1, VPS50, WDR59, WDR77, WDR83OS, ZFHX2, ZMYND12, ZNF207, ZNF316, ZNF318, ZNF44, ZNF451, ZNF853, ZNHIT1
